Paper: PMC12563408
Source: Rummagene, which extracts columns of genes from supplementary tables. Genes are given as human symbols even where the study used another organism, and not in the table's order.

Column: curroncol-32-00531.nxml-Table_1-Protein_Name_Gene_Name
Genes (16): PMP2 FABP5 FABP2 FABP4 RBP5 FABP3 FABP1 RBP1 FABP9 RBP7 FABP12 FABP7 RBP2 CRABP2 CRABP1 FABP6
